Gene lists read by software from the paper's tables and supplementary files (Rummagene). Names were converted to human gene symbols, whatever the organism studied; row order is not kept.

Genes (27): ERGIC1, SOX7, PDIA3, SPP1, S100A9, S100A8, GNB4, LCN2, GNG12, AQP3, RAD23B, TPM4, VCAN, LYZ, ARPC4, APP, RNF125, SET, CD47, KRT6B, CALD1, EIF5A, S100A7, PDAP1, KRT17, SERPINB4, RBM3
Column: v1.xml-Table-Gene_Symbol

Paper: PMC7613302
